Gene lists read by software from the paper's tables and supplementary files (Rummagene). Names were converted to human gene symbols, whatever the organism studied; row order is not kept.

Genes (18): B3GNT3 EDEM2 FUCA2 GLB1 GNPTAB HEXA MAN1A1 MAN2B1 MGAT2 MGAT3 NEU2 NEU3 NEU4 POFUT4 ST6GAL1 ST8SIA2 ST8SIA3 UGGT2
Column: CAC2-45-1090-s001.pdf-2-Symbol

Genes (20): B3GNT2 B4GALT1 B4GALT2 B4GALT3 EDEM1 GANAB HEXB MAN1A2 MAN1B1 MAN2A2 MANBA MGAT1 MGAT4B MGAT4C MGAT5 MGAT5B MOGS PRKCSH ST8SIA4 ST8SIA6
Column: CAC2-45-1090-s001.pdf-3-UGGT1

Genes (8): AGA B3GNT8 EDEM3 FUCA1 FUT8 MAN1C1 NAGPA NEU1
Column: CAC2-45-1090-s001.pdf-4-Unnamed_4

Paper: PMC12479130
